Source: Rummagene, which extracts columns of genes from supplementary tables. Genes are given as human symbols even where the study used another organism, and not in the table's order.

Genes (5): RAB3B, DHFR, ABCG2, MYCN, MDM2
Column: fonc-12-1092705.nxml--Host_genes
Caption: identification methods of eccDNA in the drug-resistant process of various cancers are summarized in **Table 1**  Summary of eccDNA in chemotherapy drug resistance by cancer typesEGFRvIIIMDM2ABCG2MYCNDHFRMDR1MDR1,MDR2RAB3B

Paper: PMC9923117
